Source: Rummagene, which extracts columns of genes from supplementary tables. Genes are given as human symbols even where the study used another organism, and not in the table's order.

Genes (23): CCL5 CNFN CXCL10 DEFB103A DEFB4A IL36G KRT1 KRT6C LCE3D LCN2 S100A12 S100A7 S100A8 S100A9 SBSN SERPINB4 SLPI SPRR2A SPRR2D SPRR2E SPRR2F SPRR2G WFDC5
Column: 41598_2020_Article_64291.nxml--Gene_Symbol
Caption: F (**1**)  Microarray results of gene probes specifically encoding proteins/peptides involved in antimicrobial activity, keratinisation and inflammation ie epithelial barrier defence, and differentially expressed in relation to E + F (12/24 h) treatmentsDEFB103ADEFB4ALCN2RNAse7SLPIWFDC5S100A7S100A8S100A9S100A12CNFNLCE3DSBSNSPRR2ASPRR2CSPRR2DSPRR2ESPRR2FSPRR2GKRT1KRT6CIL36GSERPINB4CXCL10CCL5

Paper: PMC7242342
